Source: Rummagene, which extracts columns of genes from supplementary tables. Genes are given as human symbols even where the study used another organism, and not in the table's order.

Genes (7): WNT3A SFRP1 LRP6 DKK1 CTNNB1 LRP5 WIF1
Column: Table_1.docx-0-Allele; Table_1.docx-0-Group
Caption: LRP5, LRP6 genes variants affected the occurrence of multiple clinical manifestations in PTB patients (**Supplementary Table 1**)  Click here for additional data file

Paper: PMC9768481
